Gene lists read by software from the paper's tables and supplementary files (Rummagene). Names were converted to human gene symbols, whatever the organism studied; row order is not kept.

Genes (52): ARID3A SKIL TLE3 E2F3 NFKB1 EHMT2 NCOR1 TFDP1 PA2G4 MAPK3 RXRA HOXA9 CREBBP HDAC9 HOXA10 CBFA2T2 HDAC3 BCL6 SMAD3 SERTAD2 BIN1 E2F1 NR4A1 NCOR2 FOS NFKBIA MEIS1 PPARA MYBL2 SAP18 FLI1 ETV6 ZBTB16 PHF12 MCM5 RELA NCOA3 MAFG KAT2B HDAC1 RUNX1 HDAC5 ZFHX3 SAP30 MYC E2F2 ETS1 AHR TSC22D3 SATB1 CUX1 SMARCA2
Column: 42003_2023_4756_MOESM6_ESM.xlsx-UD5-TF
Caption: tumor development and chemo-therapy resistance (decreased apoptosis; enhanced DNA repair; activation of the TGF-b, p**3**)  Supplemental Data 3

Genes (184): NFE2L2 BCL2 SKI DUT MAP3K1 E2F3 XIAP MYB TYMP NFKB1 ABCB6 UCK2 SLC3A2 FKBP1A SATB1 NAPA IRF1 KAT2B ANXA4 FOXO1 CDKN1A MDM4 FAS NT5C2 RECQL GET3 MAD2L1 EMP1 RBBP8 GABPA KIF2C TAP1 NPM1 TXN PSMB7 EGR1 RAB11A ACTG1 MSH6 B4GALT1 NCOR2 STMN1 DCK UBA52 PTEN STAT3 TYMS ERCC1 IGF1R ABCC4 ABCB10 DNAJC10 CCND3 SULT1A1 TPD52L2 CCND2 MTCH1 CASP4 PCNA TSC22D3 PPT1 ILK OGA TIMP1 CASP9 MCM5 EHMT2 NCOA3 HIF1A BRD8 ZYX CDC37 KRT18 NUCLEOLIN FOS MDM2 COMT TUBB HDAC1 FEN1 NCOR1 ABCA1 ABL1 EIF2AK3 PTGR2 CD59 MYC JUN TLR4 HSPA5 PARP1 ETS1 RPA2 CHEK2 POLR1B LMNB1 E2F1 MTHFD1 MTHFR RRM1 PHLPP1 ANXA2 PHB1 NFKBIA XPC DAXX UGCG HDAC9 PNP CCT5 MIF RPLP0 SETD2 TOP2A AHSA1 PPIA HDAC2 TXNRD1 FANCG AREG CCNB1 MTOR CSF1R PLK1 RACK1 SRI HSP90AA1 RPS6 TLE3 UNG TGFBRAP1 XBP1 TNFAIP3 H4C1 BUB1B DUSP6 REV3L TOP1 STAT1 VIM CD44 CDK6 NACC1 ADA KIT SPAG5 FTL BAP1 MSH2 POLB CASP8 MSH3 SLC2A1 DDIT3 TPM1 CFL1 IMPDH2 CNTLN TUBB6 FTH1 BIRC5 SMARCA4 CANX PI4KA PIK3CG YBX1 BAX PRKDC RRM2 REL DPYD SOS1 RELA HSF1 GSTP1 MYCN LYL1 MT2A PRDX1 MALT1 CTPS2 CDK4 RAF1 NRIP1
Column: 42003_2023_4756_MOESM6_ESM.xlsx-UD5-TF-Target
Caption: tumor development and chemo-therapy resistance (decreased apoptosis; enhanced DNA repair; activation of the TGF-b, p**3**)  Supplemental Data 3

Genes (27): ZBTB16 POU2F1 ETS1 RARA NCOA2 KAT2B PARP1 RXRA NCOR1 JUN SPI1 GATA2 CDKN1A RBL1 NCOA6 TGFB1 BTG1 NCOA1 MIF NCOR2 STAT3 SPEN FOXO1 TP53 SMARCA2 NCOA3 BRF1
Column: 42003_2023_4756_MOESM6_ESM.xlsx-UD10-TF
Caption: tumor development and chemo-therapy resistance (decreased apoptosis; enhanced DNA repair; activation of the TGF-b, p**3**)  Supplemental Data 3

Genes (165): HMOX1 NCOR1 RPA2 TPM1 CASP3 CCND3 MALT1 BCL2 TCF3 XRCC5 ETS1 MT2A KIT EEF2 BAX CCT5 GABPA MVP CASP4 STMN1 ERCC1 NUCLEOLIN PIK3CG RRM1 CDK4 COMT XRCC1 NCOA3 DAP PRTN3 ABCA1 SOD1 CDK1 TMSB4X KAT2B PAK1 HSF1 BIRC5 CD44 GSN GSTP1 CDC37 ABCA7 MCM5 TXNRD1 RPL6 PHB1 ABCC4 TXN CHEK1 RELA TSC22D3 RPS6 YBX1 TAP1 TOP2A AREG CSF1R FTH1 FANCD2 EMP1 PI4KA ABCC1 PDCD4 NCOR2 ILK MLH1 BUB1B HSPA5 FEN1 RBBP8 MYB FKBP4 TLE3 HDAC9 ABCB6 AKT1 NPM1 STRADA KIF5B DHFR CFLAR CCNG2 RPL23 KRT18 NFATC1 SLC2A1 E2F3 STAT5A PNP SRF MSH2 FOS CERT1 CTPS2 PCNA CAT MAPK14 TGFB1 BRCA1 TYMS HSP90AA1 JUN PLK1 TMSB10 MYC NFE2L2 RPS6KA5 HIF1A MTHFR MPO TOP1 DDIT3 TP53 CDK6 HDAC6 GDI2 TUBB HDAC1 ACTB REL CCNA2 IGF1R RHOA BRCA2 NFKBIA E2F4 CASP8 EIF4E CDKN1A PRNP SPAG5 KRAS IRF1 RASSF1 MIF RACK1 MAP3K1 NACC1 CCNB1 TLR4 SKI MDM4 FOXO1 DPYD PTGES3 PARP1 STAT3 SIRT1 CCND2 DAXX E2F1 CD59 BCL2L1 RRM2 JAK2 PDIA3 MAP4 PTTG1 RPS25 ABL1 HDAC2 CDKN1B CTSG UCP2
Column: 42003_2023_4756_MOESM6_ESM.xlsx-UD10-TF-Target
Caption: tumor development and chemo-therapy resistance (decreased apoptosis; enhanced DNA repair; activation of the TGF-b, p**3**)  Supplemental Data 3

Genes (27): SKIL ARNT ATF6 TSC22D4 NFKB1 SIN3A MEIS1 STAT1 NCOR2 HDAC3 CREBBP TSC22D3 SPEN ZBTB16 NFKBIA EP300 RUNX1 NCOA3 BIN1 EEF1A1 HDAC10 RB1 CUX1 BRIP1 POU2F1 SP1 GTF2I
Column: 42003_2023_4756_MOESM6_ESM.xlsx-AML2-TF
Caption: tumor development and chemo-therapy resistance (decreased apoptosis; enhanced DNA repair; activation of the TGF-b, p**3**)  Supplemental Data 3

Genes (63): DNMT1 KIT H2AX PARP1 MSH3 NCOA3 ADA HIF1A HSPA5 AKR1C3 NUCLEOLIN MDM2 COMT FOXO3 NFKBIA PRTN3 MGMT SFPQ NFKB1 MAP3K1 MAP4 RB1 TSC22D1 PRKDC S100A4 AREG STAT1 BRIP1 PIK3CG TGFB1 RBBP8 TXNRD1 PTPN1 MIF SOS1 PDCD4 RALBP1 MSH6 DCTD GSN REL BRCA2 LYL1 TSG101 GABPA ILK CANX TIMP1 TSC22D3 IGF1R AAK1 NCOR2 MSH2 NCAPG HSPA8 ACTB STK17A AKT1 PAK1 NRIP1 TOP2A JUN FKBP1A
Column: 42003_2023_4756_MOESM6_ESM.xlsx-AML2-TF-Target
Caption: tumor development and chemo-therapy resistance (decreased apoptosis; enhanced DNA repair; activation of the TGF-b, p**3**)  Supplemental Data 3

Genes (926): RIPK4 HRH2 PSMG2 SH3RF3 NT5M XPO1 ISYNA1 LAPTM4B JARID2 GLDC DCP1B MTCL1 LRFN2 PLD6 KLHL29 PITPNM2 DNAH9 TSHZ2 ZMAT4 PIK3CD FKBP6 CUX1 ACOT1 COL21A1 VPS35L MAGI1 TBC1D22A ZNF775 CDKN1A BLCAP H1-1 STYK1 GLTPD2 RBM12B NTM PCDHGA5 PCDHGA7 CYGB ADCY8 PODNL1 SPAG16 MBD1 KLHL26 ARSI REXO4 STK31 FHIP2B MVB12B TSNARE1 FANCA FHIP2A PCDHA8 RARB TMEM191C PKD1 TRMT1 SPOP UGP2 SLC43A2 NPR3 MYOZ3 ARHGEF4 CYP26B1 PCDHGB5 DCUN1D2 CIMAP2 ZNF787 RDH13 ANKRD53 GALNT18 NPB MPV17L2 EML3 IQCJ SOX11 KCTD5 SNRPN RAB22A SYT8 PRRT4 RTEL1 TGIF2-RAB5IF RIMKLB ANAPC16 BHLHA15 ZNF667 DAB2IP MBP ABR KCNJ6 AKAP13 PCDHA5 POLD1 SNAP47 MTMR7 LDLR PCDHGB4 RADIL EFCC1 WNT5B GIMAP8 TM4SF1 HSPA12B AZU1 SNED1 LAPTM5 PCDHGB3 CGN GNG7 SLC26A7 RXRA EHD1 TAF1D SPIRE2 ARFGAP1 IRF6 RNF213 PFKP CDKL3 GATA6 ROR2 VMP1 RCC2 ZDHHC14 AOPEP RGR H3C1 NIN CYP2E1 SIX6 IFITM1 MICU3 CDH4 EFHC1 FCER2 GOLGA2 BRINP3 NACC1 EHMT2 ALPK3 UNC5D H4C4 PTMA PALM TMEM80 MPND ATP6V0C IARS2 KRABD5 SLC9D1 DHH DNAH11 CYB5A TEX2 SYNJ2 CPQ NSD1 PRR14L MAP2K2 ARHGEF3 PDE6D KCNK5 PENK MFHAS1 LPIN2 MYO16 FARS2 ETV6 EFCAB13 CLDN23 SLC5A3 QSOX1 ACOT2 PKDREJ DIP2C NAV2 ANKRD44 MAPRE1 PCYT2 TRIM10 SLC23A2 SCAMP4 MEF2B AK7 NNAT APH1B SLCO5A1 RNF10 ADGRB1 NUS1 MGAT5B TGFB1I1 CWF19L1 MACROD1 ARHGAP39 ZMIZ1 SNX9 TVP23C-CDRT4 LEKR1 CDK6 ASB1 ZNF107 RAPGEF4 FAT1 SGCD CD6 PPIA RNF225 ADIRF SLC37A1 NBPF8 STK32C GPT NRP2 TFDP1 C2 PPP1R16B LAMA1 PLD3 SPPL2B CREB3L1 ODF2 SBNO2 EXOC3L2 IFFO1 SPDYA ZBTB17 ARID3A RALGAPA2 PPP1R13L SH3GL1 IFT80 PCDHGB7 DMRTA2 NPM2 MAZ APOL6 JUP EMILIN1 EXT2 SMYD4 ANKDD1B PCDHA3 TNNT3 ST6GALNAC6 PPP1R16A ZNF776 CTXN1 PCDHGA1 PLAUR PCDHGC3 TSPYL5 DNM1 ATP2A3 CCDC3 SGIP1 SULT4A1 RAC1 TMEM138 NOMO3 TTLL10 VAV2 CASZ1 PARP12 GRK5 HPN PLCD3 TAGLN3 ALPL HELZ PTCRA UBE2I NPY SFMBT2 FTO GRTP1 SOD3 MAP1LC3A CCL1 METTL24 MAPK15 GANAB SUN2 EPS8L2 CD81 ITGB7 ZBTB46 SLC5A8 CMIP BCL2 ZNF692 EPCAM PCDHGC4 CKMT2 CAPN10 NADK C2CD2 TFR2 SOWAHA TCEA2 BORCS8-MEF2B MTURN TJP3 PHYHIP H2BC14 DOCK9 GATAD2B SLC17A9 BCL2L10 NME3 ALX4 DDX47 FBRSL1 SYNE1 SWI5 MAN2A2 ADGRG1 TNFRSF19 ZEB2 CFAP53 PCDHAC2 ANKRD45 FAF1 MYF6 FZR1 PCDHA6 CCR6 NUP62 IQSEC1 SLC66A2 SMG6 IGSF9B BOC MARCHF3 PSD4 PCDHGA3 TBC1D16 CRYL1 CCM2 SAR1A CTNNA2 TAB1 PLIN3 REM2 PUM2 SLC25A23 SLC35F3 PCDHGA12 PTGER1 RPTOR TVP23C STK40 TCAF1 PCDHGA10 ANKRD18A SYNGR3 DDC SMAP2 OPA3 PHC2 TFRC TARP H4C1 CCDC181 VAMP2 SCT TRIM15 B3GNT8 BNIP3 TBC1D1 FDFT1 TRAM2 DAGLB DPP4 COQ8A EBF1 TIAM1 MEIS1 ARPC1B CAPN8 PGAP6 DEPDC7 TOR1A ADCY1 TNPO2 ZZZ3 PPP1R37 MAST4 JPH3 RSPH14 MTNR1A GCAT WDFY4 ANXA11 SUSD3 CACNG5 SACK1G PCDHGA4 CYYR1 IQGAP2 IFITM2 ADAM8 LRRFIP1 TMEM132D ZFP90 RASGRF2 HLA-G TULP4 PUS1 PEBP4 PTPN6 SVIL M1AP NYAP2 SCARB1 GCFC2 MEX3B ZFYVE28 SPECC1L PSPH PCDHGA11 PCDHGA6 KIF5C H2AJ ATP8B1 CD69 NECTIN2 BACE2 RUNX1 FAM47E NMI IDUA RPL39L INTS9 RCBTB1 ALDOA PTCH1 PPP3CC CEP350 NHSL3 BOP1 PLPPR3 SARM1 SOCS2 ERGIC1 CDKL2 TTC38 FAM178B RNASET2 SSBP4 CHN1 ZNF77 RGS22 MPO VPS53 IRX5 UBR5 NFATC1 SNAPC4 TSPAN8 DLX4 PPARD USP20 PAK2 SLC12A2 SRGN DPP6 PFKFB4 SATB2 PRMT9 ZNF154 ZSCAN4 ACVRL1 DAPK1 SCN1B ANKRD33B MOB2 COX6A2 AHCYL2 SPACA6 CENPS-CORT WDR90 SBF1 GPR35 PCDHGB6 CYB561A3 IL4I1 QRICH2 YWHAG CFAP95 TPM4 COCH RBFOX3 ALDH3B1 PLEKHA2 ATP2B2 SPIDR BOLA2 CYB561D1 PPFIA3 HIVEP2 DENND3 LINS1 DGLUCY AIM2 SLC75A1 SLC24A3 ENTPD6 GLT1D1 IZUMO4 RASA3 ARHGEF1 UBL3 PCDHGB2 LSP1 RCSD1 QSOX2 TMT1B DGKQ CACTIN EPS15L1 HS3ST3A1 SMIM15 SIDT1 ARHGAP22 TRIP4 TRIM55 BAX KLF2 EVL ESRP2 GAS7 SNX30 VILL KLB TAF4 ROBO3 INSYN2A PCDHGA2 AHR RPL23A PCDHA10 SMC4 UBN1 RABGAP1L MATR3 ADAM32 FCGBP ADAMTS13 SLC14A2 WFDC2 VMO1 GATAD2A ZNF827 SGPP2 SCTR TEAD1 LYPD6 ZSCAN1 PCDHA4 SLC35H1 APBA2 C5orf47 ZNF814 HFE NSD2 WDR1 H2AC14 EN2 SV2C FMNL3 SNF8 AIF1L ARRDC2 LMX1B MEI1 CPPED1 UNKL TBC1D24 SUMF2 FGF12 ITGB6 NACC2 KCNJ4 PAPOLB TARS3 ENTREP2 COQ7 PHC3 MOB3A NOL4L TRAPPC9 SCX MCPH1 VAT1L MGLL CRACDL SULF1 PCDHAC1 SLC35B3 ISG20 PAK4 SH2B2 RERE FOXO3 CMTM7 MTUS1 PLD2 CDKN1B GDF1 NFKBIZ CCND2 XAF1 CEACAM21 H3C12 SERPINH1 PIP5K1C RPL23 OSCP1 SMPD3 CPEB1 EFCAB6 WDR86 FAM78A UCK1 PARVB MLLT6 EPS8L1 C3orf80 CSGALNACT1 ARFGEF2 BKGD DSCAML1 MDFI PCDHA11 PIEZO2 EPHX3 NIPA1 PTTG1IP SIK1 PCDHA9 SORCS2 DNAH10 KHDC1 NID1 TRIM59 CTSD NHSL1 HK2 CEP112 GLYATL1 NLRP6 CTSC OTUD1 GNE WWOX ZNF300 DNM2 STK3 MAPRE2 COL25A1 UBXN7 RAD51B RTP5 PCDHGA9 IGF2R TRAPPC6A YLPM1 PRX EFR3B LSM7 H1-0 GMDS ANKRD11 KIF19 PCDHGC5 FAM222A PCDH8 PRSS38 FOXR1 ALOX5 NKX3-2 ADORA2B GNAS INSR PTPRN2 ATP4A CLEC12A PTPRG ARHGEF33 ARMH1 TNS1 VSIG2 KAZN OAZ1 LHX2 DEPDC5 SPIRE1 ATP6V0A1 SPATA16 BCL2L1 PCDHA12 PKDCC KIF26A N4BP1 ZNF732 TECR OSM ZFPM2 TMEM132C LOXL1 CELSR1 PDE9A MTA2 RPH3AL DISC1 SHB ZBTB12 TNK2 ORMDL3 TNKS2 ESAM KCTD1 RDH10 SPATS2L ABCA2 SEMA5B FOXK2 DPYS CDHR5 ABTB3 NTRK2 RAB34 SLC5A10 NET1 PLCB1 CLYBL ADGRG5 MEGF9 ZNF79 TSPAN10 LPO DNAJB6 LRP8 SYNPO TFEB ALOX12 GP6 HTRA4 ADAM33 ANGPT1 TUBGCP2 KRT16 TNS3 ADCY4 DPP10 ARMC9 SNRPF ZNF595 BIN1 CCDC85C NSUN7 BTG2 ADAT3 COL16A1 RFTN2 TPRG1 FAM229A LCNL1 MGAT4C SLC43A1 CAPZB MED13L PAX6 FGF8 KCNQ1 PCDHA13 CDK5RAP2 SLC26A1 GADD45B EME2 GRIN2D ARL5C MYBPC1 ZNF516 GCNT2 TUT7 DRD4 HPD SQOR GJA3 STON2 SLC1A5 APOLD1 SUFU REC8 GNMT HTR1B DNAH7 PCDHA1 ATP7B PDE11A KCNIP4 CTSF TRIB2 LYL1 LENG8 COL24A1 CD79B B4GALT6 TFCP2 SLC25A17 FGD3 ADPRHL1 PCDHGB1 OTOF ZNF718 DOCK1 PLAC9 LRP1B AKR1E2 TTC22 KIF22 TDRD5 SLC25A25 OXTR CHMP6 TECPR1 MRM1 DPYSL3 STUM XXYLT1 RIPOR2 GNG4 SIK3 BPNT1 NKPD1 MMEL1 CHST3 NCOR2 FAM47E-STBD1 H2BC17 CYB561 ZNF765 TAF2 INPPL1 OTUD7A RPL37 FUT7 VAX2 GXYLT2 MUC4 EOGT RTN4RL1 TP73 CRB3 IGF2BP2 TMEM268 NBPF3 HYDIN RBFOX2 MRPS6 PREX1 NFIX STK32B ST8SIA2 ARHGEF10 HS3ST3B1 WIPF3 POLR1G IQCJ-SCHIP1 TGIF1 SPATA31G1 RAB36 FAM53B ITPKB GPR108 HMCES VAC14 SEZ6L LINGO3 SND1 PCDHGA8 ADAMTSL2 CALN1 CHSY1 PCDHA2 NPLOC4 TSSK3 ATP11A PSMA8 ADAMTS10 NFAM1 SPAG6 USP40 STK24 CFTR KRCC1 CORT VWF ABCC4 HPCAL1 CHDH ZNF608 CARD9 ANXA2 SEMA4D STAP2 ARHGEF18 PRKRIP1 DNAH17 ITPR1 SRGAP3 NFIC FAM3B PRCD CABCOCO1 DLG5 TTC34 PLXNA2 NCAM1 PCDHA7 IL31RA NOMO2 ARHGAP9 CEMIP
Column: 42003_2023_4756_MOESM4_ESM.xlsx-UD5_RelvsTum_DMRs_anno-annot_symbol
Caption: 0.3 (>0.3, hyper-methylated; < 0.3, hypo-methylated) and a significance of p < 0.05 (supplementaryData **1**)  Supplemental Data 1

Genes (151): ESRRA BRCA1 JUN GABPA ELK1 ZNF143 E2F1 NR2F2 KDM5B ZNF263 SUPT20H STAT3 SP4 POU2F2 TFAP2A SETDB1 USF1 IRF1 GATA3 TAF7 SP2 ATF3 ZBTB7A NANOG TFAP2C FOSL1 TRIM28 IRF3 NRF1 TCF12 EBF1 NFYB THAP1 ARID3A MYBL2 FOSL2 SIN3A GTF2F1 CTCF ZNF274 TBL1XR1 IKZF1 REST MTA3 CHD2 SRF HNF4A MAZ JUND TCF7L2 ESR1 CEBPB POLR3A BATF HNF4G ETS1 USF2 NFATC1 MAFF IRF4 RFX5 SMARCC1 SIRT6 STAT5A POLR2A BACH1 E2F4 MBD4 BHLHE40 NR3C1 WRNIP1 HDAC2 RUNX3 ZBTB33 GATA1 ELF1 ATF1 CREB1 ZKSCAN1 POU5F1 E2F6 NELFE PML CBX3 GATA2 PAX5 SREBF1 FOXA2 EGR1 STAT2 SUZ12 NFYA TAF1 SP1 STAT1 JUNB BCL3 BCL11A PRDM1 ATF2 NR2C2 NFIC CEBPD TAL1 SPI1 MEF2C RELA HDAC8 UBTF HMGN3 SMARCB1 MEF2A TBP SMARCC2 TEAD4 PBX3 ZNF217 RXRA CCNT2 RAD21 NFE2 MXI1 MAX FOS FOXP2 EZH2 EP300 SAP30 SIX5 HSF1 SMC3 BCLAF1 MYC TCF3 CHD1 CTCFL GTF2B FOXA1 RCOR1 RBBP5 YY1 HDAC1 GTF3C2 ELK4 MAFK ZEB1 FOXM1 PHF8 SMARCA4 CTBP2 PPARGC1A
Column: 42003_2023_4756_MOESM4_ESM.xlsx-UD5_RelvsTum_DMRs_anno-TF
Caption: 0.3 (>0.3, hyper-methylated; < 0.3, hypo-methylated) and a significance of p < 0.05 (supplementaryData **1**)  Supplemental Data 1

Genes (825): POMGNT1 FAM153A TRAM1L1 PCDHGA10 SOBP ABHD5 FUT9 PAX1 SIM2 FAAH TCERG1L DYNC2I2 LRATD1 PCDHA4 SLC34A3 ERN2 APBB1IP ZFYVE28 PFKP IRF6 PEX5L ESYT3 NES SOX11 EHMT1 FAT3 GULP1 KCNK3 COX4I2 MLF1 NINJ2 ZNF667 PPM1J SYCP2L GABRG3 NKX2-8 GPR6 TNFRSF12A LVRN ANO4 SEMA4A RIPOR2 FEZF1 FBXL7 SOX6 PLCE1 CDX1 KLF9 MACROD1 FAM163A CLYBL FAM241B SYT14 CAMTA1 TRIM59 USP44 SLC34A2 DBX1 LURAP1 ZNF300 TIAM1 LAMC2 RMND5A RAB3C BTBD2 CIDEA CRHBP FZD5 SEL1L3 RCN1 NINL TBC1D22A NMI KREMEN2 PDGFD NSMF FCHO1 DPP10 PPIL3 KRT72 ZNF385D PCDHA10 SARS2 AGPAT3 ST8SIA3 MLNR FIGN NBPF8 GLI2 STARD13 DNAH11 CEP15 FOXE3 EFCAB10 ANKDD1B WFDC1 TUSC1 RANBP17 MTNR1A FOXI2 AHRR KCTD1 RSPH9 KLF7 PLAGL1 SOX1 SOCS2 AMOTL2 PCDHGB7 KNDC1 RHOC YPEL1 ZNF841 CHODL NEURL1 GRIN3A PRPH2 STMND1 AJM1 GPR25 TSPAN10 BRF1 SIAH3 TRAPPC9 DGAT2 SLC9A3 RIN2 ADAMTS20 TFAP2B NME7 FGF12 ADRA2A HPCAL4 TCAF1 MAPK8IP2 PSMB2 ZFP42 PRDX1 ZIK1 CDC50B CRMP1 PIK3R5 EPCAM RNF208 ALDH1L2 PCDHA1 ARPC4-TTLL3 KCNJ8 ADM5 DUXA MEI1 PPP1R2B SLC38A11 PYY MIB2 IGSF10 KCNS1 KANK3 MTHFR MAJIN C8orf82 SKAP1 GRIN2D GRM5 TLX3 DAGLB SNED1 FRRS1L PCDHGA8 CDKN2C CD163L1 ASB18 NHLRC1 REC8 IRX2 PTF1A PCDHGA6 CRISPLD2 CRH ZNF793 DTX2 TRIM46 C10orf53 HOXC11 MPDZ GABRA4 PTH2R SP6 PCDHA5 PKP2 CNTNAP3B CYB5A BRME1 BCL2L10 PTPRZ1 GRM7 ZMYND8 NEFL VWA3B ADRM1 CTF1 SLC6A3 DHFR2 RNF168 CLDN6 SNX9 C1orf141 MAPK9 GHSR CFHR4 ZC3H12D TOP1MT PCDHA6 ARRB1 FKBP10 ZC2HC1A ZNF33A PARVA TTC9C NRXN1 GPN3 COL18A1 ADCY9 PRKAG2 IHO1 ZNF99 OSBPL3 NKX2-6 RUFY3 KAZN SHANK3 LRP1B ASRGL1 CLDN23 EMILIN1 MAMDC4 CHL1 PLCXD3 KLHL40 ZNF454 AKT3 PCDHGB6 ZNF595 C1orf87 GCSAML ESRP2 GPER1 FIGNL2 FGF3 HS3ST2 CYP1B1 ZNF154 DRD5 UBE2D3 B3GALT5 SLC25A21 ZNF578 CPT1C CHLSN PCDHGA3 ZFPM1 NARS2 KCTD14 LRRC4C CYP26C1 ATR CES4A NHLH2 MTX3 SPESP1 TRPM1 MAP2K2 CYP7B1 PKDREJ CERS3 PSKH2 CADPS MST1 PIP5K1B PCDHA7 NRXN2 APBB1 CDH4 RIMS4 RGL3 CDPF1 ZNF444 SCNN1B LYPD5 TSPYL5 RNF224 PCDHGA7 CD226 NEURL1B TRIB2 OTX2 ARHGEF3 L1TD1 BOLA2 UMOD CTNNA2 HORMAD2 CNTNAP3 NRG1 NAALADL1 SPNS2 HLCS GRM6 RXFP3 SIGLEC15 ADAMTSL3 AGBL4 TMEM121B ARSA LOX PCDHGB3 PID1 GAREM2 HYDIN IQCE NOX5 SLITRK3 ATP8A2 ACKR2 CWH43 LUZP2 KCNG3 DDX25 SSH2 SOX30 ZNF135 HTR1B PCDHA13 FGF17 STYXL2 HIGD1A SPHKAP NMNAT2 MDGA1 IRX1 CNGB1 METTL24 ANKRD30B RARA HAPLN4 ZSCAN18 NUPR2 DNASE1L2 NDUFB7 ZNF207 MARCHF11 DPYSL3 LDB2 MN1 LRRK1 KLF4 PSD4 SEMA6D SH3PXD2A KCNA4 ZNF709 CISD2 S1PR3 TBX2 RASIP1 UNC13B LRRN4CL NFIB SORT1 NRGN ASS1 SLK RASGEF1A CTIF UCN CELF4 MYL7 NKX6-2 SOD1 SEC11C PUS3 GATA4 PDE4D RNF39 PRAM1 PDE4B NFATC1 ANKMY1 PCDH7 UNCX HSPA2 ROBO1 MEIS1 NIPA1 ZNF232 ZNF626 PRDM2 DEUP1 VWDE SST IL23R IFT80 DNM1 GRK1 ZFP82 PLPPR5 SOD3 MZB1 OPA3 TMEM132C TRPC6 GJA4 PNMA8B JSRP1 PAQR4 ZNF814 HSF2BP UNC119 NHSL3 SCUBE3 KCNN2 LHFPL4 F2RL1 SHC2 PLEKHA7 GBX2 CACNA2D4 MND1 TRHDE ZNF418 POLR2F PCDHGC3 PLSCR4 GCK ACADM PGAM5 ZNF273 BEST1 PTPN21 NPTX2 PLXNB2 MARVELD2 ZFP2 M1AP MELTF NDUFC2-KCTD14 TMEM26 NIF3L1 WWOX COCH NKAPL SLC15A4 LRRTM1 NCAN PTPRM ZNF536 GJD4 PRICKLE2 BANP BCL7C PAX9 ZCCHC14 ZNF765 APOBEC3G MTMR7 P2RX1 PCDHA8 DCHS2 ELN PCDHA3 VWA2 PAX2 ZIC4 DNAH9 KCNC3 VSTM2B EGLN3 SHKBP1 DISP3 RHOB TNR ZNF516 NPR2 OTUD7A MCHR1 LSP1 SYT9 PCDHGA11 SRD5A2 ZNF208 KLF11 PRDM16 TRIM15 LRIG3 ZNF483 LGMN ZNF813 PLA2G4C CDH8 ZNF835 LHX6 ETV5 THSD7B VIPR1 PCLO SLC8A2 PCDHAC2 RASGRF2 WHRN TAC1 LRATD2 ENPP5 HNRNPUL2 PCDH15 PPT2 KCTD8 DDIT4L OBI1 SH3RF3 LEPR PIEZO2 CCDC88C KLB EXOC3L4 ASCL4 TRIM67 IGF2BP2 PCDHAC1 H4C7 ICAM5 SKOR2 NEUROG1 ADCY2 RPL41 PSPH ABCC9 GALR1 TLE1 KCP CPNE7 GALM CLMP COX6A2 DEGS2 RPH3AL TRIP10 PRDM5 PROB1 SLC46A2 OR2C3 TUSC3 ARHGEF10 PAK5 AP1M2 DSC3 ZC3H10 ELAVL4 SAMD12 CD8A ELAVL2 KCNH2 SGK1 MYO16 SEL1L2 GATA2 HAPLN1 TFAP2E IGDCC4 DHX58 SIRAL2 PRKAR1B C22orf23 GCNT2 SNRPN TMPRSS3 SHISA6 LLGL2 KCNV1 SALL1 MYBPC1 PTPRN2 ZSCAN1 CAMK2B AGAP1 MSX2 PABPC4L CDKN1C TOR4A FOXK1 TACR3 ZKSCAN4 DLX2 MYH14 KRTCAP2 RUFY1 PHYHIPL ZNF354C GABRB3 GBF1 ZNF573 ASCL1 DPP6 PER3 NR1H2 KHK DIO3 MMP23B NR2F1 FAM216A IRX4 HMGCLL1 SKOR1 CYYR1 PCDHA2 CEACAM21 PCDHA12 PCDHA11 EFCAB13 PCDHGB2 P3H4 TTC34 PCDHGA2 NPFFR2 PRRT1 CABCOCO1 FZD10 RASEF GJD3 EVI5L C2CD4B PDYN LY6H PRKCH PRSS57 POU4F3 ID4 NALF1 SHROOM3 RNF123 CIART SGCD ZNF718 CNRIP1 AGTR1 PCDHGA9 CDC42BPB PRDM9 MAD1L1 SLC15A3 LRIG1 GPR26 NXPH2 NEFH PCSK1 PCDHGC4 OPRK1 HOMER3 ZNF287 MACROD2 GATA6 FBXL2 GCM2 GLDC TMEM132D RTN4R DLGAP1 ALPK3 MAFB ZNF648 CASZ1 C2CD4A SLC38A4 PPP1R3G BTRC COL13A1 RALYL MAGI1 CRYL1 SSTR4 ZNF649 IZUMO1 GRM1 ZNF253 UPB1 PCDHGB1 UBALD1 TEAD4 GPR149 DUOXA2 TCIRG1 FZD2 DUSP28 SNTG1 ZNF416 SACK1H WDR72 ZNF229 PCDHGB5 STXBP5L DAW1 NEFM PCDHGC5 SCUBE1 CLCN6 ZNF662 SLC40A1 ST18 ZIC1 CREB3L1 PAQR9 UNC5C TTC38 GRID1 CHAT MTA3 CARTPT ADGRL3 SAMD11 NETO1 ADAMTS12 SASH1 CPM LRRC24 SNUPN MIB1 DUOX2 LGR6 BRINP1 APBB2 GATB RASL10A PCDHGB4 TRIM2 PRSS36 TPSAB1 NSUN3 RIPPLY3 TDRD12 GMDS FOXG1 MAP1B NOS1 GPM6A AARD CBLN4 CCDC81 FBXO17 PCDHGA4 PHPT1 TSNARE1 COL4A4 CLIP3 PNMA1 PCDHGA12 PITX3 F7 SPON1 TERT SLC6A2 TLL1 GSX1 ECT2L SOCS3 SLFN12L GRK5 ZNF728 SYCP1 TTC22 COL24A1 TRABD2B AIRE DDO TF TGIF1 KHDC1 TDRD5 CACNA1I SMOC2 BACH2 LMO2 MIPOL1 ZNF621 LDLRAD4 SARM1 PCDHGA1 RIN3 ADGRL4 OLFM3 RCCD1 SORCS2 HOOK1 PGM5 SCAF4 PCDHA9 PTPN3 CYSRT1 H2BC9 DOC2A SDK1 FAT1 KIF25 ADAP1 ZNF462 SYT10 SLC35F3 TRPM2 NGF RNF180 ITGA2B ZNF776 ARHGEF33 ZNF302 FZD9 TENT5C USP6 PCDHGA5 DHH LTK ARHGEF35 THBS4 SLC5A7 NAT2 SLC6A4 CELSR1 CCDC61
Column: 42003_2023_4756_MOESM4_ESM.xlsx-UD10_RelvsTum_DMRs_anno-annot_symbol
Caption: 0.3 (>0.3, hyper-methylated; < 0.3, hypo-methylated) and a significance of p < 0.05 (supplementaryData **1**)  Supplemental Data 1

Genes (155): RXRA CTCF MYC USF1 MXI1 POLR2A NFATC1 IRF1 YY1 HDAC2 ATF2 HDAC6 TAL1 BCLAF1 FOXA2 TBP WRNIP1 SP1 BCL3 JUND SMC3 BACH1 STAT3 CEBPD ZNF263 HNF4G FOS EZH2 KDM5A CEBPB NFYB TEAD4 HDAC1 MAZ TAF7 MBD4 SP2 REST MYBL2 CBX3 RBBP5 CTBP2 TRIM28 HNF4A NFIC PHF8 SIRT6 FOXA1 MTA3 SETDB1 GABPA PBX3 TBL1XR1 THAP1 FOSL2 HMGN3 PPARGC1A CCNT2 POU5F1 NR2C2 EBF1 BCL11A ELK1 IRF4 MAFF BRF1 ESR1 GTF2B NFYA IRF3 TFAP2C TCF12 ESRRA CHD1 STAT1 JUN SP4 MAFK SIX5 ZKSCAN1 SRF SPI1 SUZ12 STAT2 MEF2C EP300 FOXM1 JUNB SMARCC2 GATA1 TAF1 ZBTB33 PRDM1 ETS1 USF2 ZZZ3 SAP30 E2F1 RAD21 ZNF217 ELK4 EGR1 FOSL1 HSF1 PAX5 ARID3A SMARCC1 IKZF1 GTF2F1 RFX5 BATF SREBF1 ZNF274 ATF1 MEF2A ZNF143 RELA NRF1 E2F6 SMARCA4 UBTF NR2F2 BDP1 HDAC8 RCOR1 ZBTB7A POLR3A SIN3A GTF3C2 ATF3 E2F4 GATA3 ELF1 BHLHE40 SMARCB1 KDM5B GATA2 TCF3 TCF7L2 POU2F2 RUNX3 NFE2 MAX NR3C1 STAT5A CHD2 BRCA1 FOXP2 CTCFL NANOG PML POLR3G TFAP2A CREB1 ZEB1
Column: 42003_2023_4756_MOESM4_ESM.xlsx-UD10_RelvsTum_DMRs_anno-TF
Caption: 0.3 (>0.3, hyper-methylated; < 0.3, hypo-methylated) and a significance of p < 0.05 (supplementaryData **1**)  Supplemental Data 1

Genes (1022): OLFM1 XXYLT1 FAAH KLF14 GPR21 WDR86 FBRSL1 MOCS1 MAPK11 MRPL38 TSNARE1 ARHGEF26 THEM4 MATN4 FOXN3 ADAMTSL3 MRPL14 SNCA C19orf25 HOXA6 CUX1 FBXO42 ZNF576 ASXL3 MAD2L2 CCDC68 GALC CDKL2 SIRAL2 KIAA1217 HAS3 TUT4 WWOX PIP4K2A CD2 ECHDC3 KANSL3 AKR7L NBPF8 MAML2 VWA3B SYT9 CIB1 BCR UTF1 CPXM1 POU2F2 CDH23 RRBP1 RPL28 PLPP2 TMEM238 MAN2A2 CARD10 IL7 KIF26B ST3GAL3 PDXDC1 ACSF3 PATJ TMEM14C MICA FKBP6 TRIM61 EPG5 KLF16 LPIN2 LRIG3 ZNF418 UGGT2 ACKR3 DISC1 C6orf118 TMC6 SNX9 ADAM9 KLF9 SYCP2 DNAJB6 AMZ2 PLK5 CSTB BORCS8-MEF2B HOXB3 ZNF282 SLC6A11 ZNF473 B4GALNT3 ANO1 MARCHF7 EPHX1 NECTIN2 ARID3A SGK1 SLC29A1 CHN2 TGM5 INTS9 MECOM SGMS1 SORBS3 TMEM64 SSTR1 BOLA2 LGI4 SLX9 NINL GRHL3 ALPK3 TBX18 ANP32A AGAP1 DAPK1 DNAJC16 LPAR1 JUP CCDC40 TAF2 CHLSN MSRA B4GALT6 PTPN6 CYBA GAPDHS FAM110A SOX15 PAK4 LAPTM5 DDAH2 NPBWR1 GRID2IP ZNF777 HIVEP2 OXTR SRRM5 TRIR SH3BP5 DGKH SP5 STAC CD247 MCPH1 ZBTB46 SLC38A12 TSPYL5 BAG3 GGCX TTC34 YPEL3 DPP10 CCDC170 NAV1 TEX30 ATP8B4 EVI5L ACTG1 LAIR1 PRMT1 TRIM59 TNFRSF6B BARX1 CAMK2D PCF11 PTPRE TLL2 RTEL1 SETD4 YY1AP1 PKIG ZNF177 RPRM HHEX DCANP1 SHISA8 PENK ZNF521 SERP2 CCDC39 ZNF428 SVEP1 MYH3 CDNF TEAD1 CHURC1-FNTB DENND1A BOLL P2RY2 NDRG4 PLEKHA8 TM2D2 TRAPPC9 AHRR PTGES3 MAPK14 TBC1D9 NRXN2 SH3YL1 SCUBE1 C1QL3 GDPGP1 MFNG ARL5C SLC25A29 TCF4 TFF1 ESR1 EDNRA BTN1A1 KCNT2 POU3F1 IQSEC1 NAV2 ZNF415 WFIKKN2 AARD GABRA5 ANKRD13B FUS H2BC26 SHISA6 SGCZ XPNPEP3 EFCC1 PIEZO1 ROBO2 PTCH1 FAM217B MRM1 TMEM115 MAFF B4GALT7 PACRG VSTM5 DOK2 FUOM KATNAL2 CCDC9B CAPZB CELSR3 LHX1 PAX5 INTS1 VPS53 EN2 IL36R SLC25A42 CRYGD MPDU1 SNAP91 GATA4 PHYHIPL KLHL3 FUT7 CLDN5 SGTA WDFY2 SPACA9 KHK KCNJ2 FBXO10 TMEM97 BCAN LMAN2 ADAMTS17 GALNTL6 UBE2N CPNE2 EGFR TMEM177 CBFA2T3 CNTN1 ANKRD27 GOLGA2 AFAP1 SPON2 CCDC93 CA3 TRIM54 PPM1D SPACA6 IGF2BP2 KCNN2 PTPRM RNF32 HMX1 NBPF20 NSD3 HOXA5 RARA FOXK2 COL5A3 HPCAL4 FAM135B CASTOR2 SIK1 GABRA2 SIGMAR1 JADE2 MDGA1 LDLRAD4 PLAUR GAS2 PF4V1 BRD4 STX8 ITPK1 ADARB2 MTERF1 RGS7 PLCD3 SLC35F3 NKX2-8 MPHOSPH9 MAPK10 SLC27A5 PTPRZ1 ADAMTS18 ABHD12 PROX1 ARID1B YPEL5 AP3B2 STK16 LINGO2 PRPF38B DLX2 RIN3 ADIRF SCUBE2 FSD1 SMAD9 DOT1L OSBPL5 ANKRD11 ZNF19 IGF1R LOXL3 LRATD1 LHPP EFR3B RORA ASCL4 DNLZ TFCP2L1 NOL4L GAS7 GTF2I ZNF598 DOCK1 CACNA1B KCTD20 CALM2 PHLDA1 SLC7A5 KLHL26 PLOD2 TRAPPC12 CHL1 COL23A1 GALR2 FOXJ1 GRID2 TET3 CNTNAP3 IRS2 PALMD BMP6 GARIN1B NFAM1 LRRC32 FITM1 RABGAP1 RAPGEFL1 SMAD6 CHAD FAM120B SEMA5A PLEKHG3 NOM1 CA5A HNRNPR RGMA FAM53B AVL9 NRG1 AMN FAM13A C8orf48 LIME1 SGSM2 RUNX1 NHLRC1 TYW3 ARHGEF10L PPP1R37 ANO7 BTNL9 RGS9BP RAPGEF6 PTN PTH2R TTYH2 POGK MFSD2A SOX9 GNB1L GMDS MGAT4C MYO3A LMTK1 SIPA1L2 SPACDR SLC35D2 ZNF776 PACS2 RNF208 KCND2 EME2 KIAA1191 BRD1 ALOX15B TNK1 ZBTB16 TGIF2-RAB5IF FBLN7 PLAC8 RBPJL UCN CCDC50 ACOX3 FN3K GPSM1 F7 ZSCAN5A MTRFR SPHK1 PWWP2B TBCD LTBP4 SPSB2 DUSP26 MAP9 CTBP2 ZNF154 RUFY4 KIF17 TSC2 SLC23A2 PUS1 AOPEP ARPC4-TTLL3 IRX3 SPPL2B GALR3 SNAPC4 SELENOP ERBB4 NPR3 TTLL3 SCD5 CDH7 CRTC1 PTGS1 TFDP2 SSTR4 ADCY8 SNED1 REXO1 MXRA7 HDAC4 ADRA2C IAH1 SLC2A9 CMBL RNF144A SYNJ2 GFI1 CNDP2 ANKS1A STX2 POMGNT1 RNF224 ADORA2B DIP2C UBASH3B DHRS4L2 PIGS SHANK2 CEACAM21 TMEM171 ACP7 CSGALNACT1 ZNF599 ARMH4 GPR26 TAPBP GLB1L PITX1 EGLN1 IFT80 SLC25A44 VMP1 EMID1 TBL1XR1 LAMP1 NOVA1 RTF2 SLC6A20 DRAXIN NES GRIA2 LIMD2 CHST2 NRGN TMEM178A SH3BP2 HEXD GRIK1 RAC1 GPER1 LHX2 KCNQ4 COXFA4L2 ZIK1 ANKDD1B MYO18A DLGAP1 LRCH1 ZFPM1 ERG EXOC6B NEK6 THEM6 UMODL1 ADAMTS1 GLI3 CYSRT1 SSBP3 SPATC1L COTL1 A1BG RREB1 SOX30 SLC25A21 LBX2 DHRS4 TAGLN3 KLF4 NCOR2 GFRA4 GAMT RBX1 CIROZ PURA FZD5 PREX1 EPHA3 BRF1 PRR5 ID2 RPL18 ZBTB38 DRAP1 CNTN4 DIO3 HOXC9 PRDM8 SH3RF3 POMC DENND2B CYTH2 SIX3 SLC22A3 WDR90 LPCAT1 CTNND2 PI4KA DAP ACP1 IFT54 GMEB2 SLA2 ARHGAP39 BCL9L LRRC4C SOBP KCNIP4 COL16A1 INPP5D SORD CERS4 GET3 TRMT44 ZZEF1 MYOT SLC38A4 USH2A POU2AF1 NTAN1 LURAP1 RIC3 PIK3R6 MARCHF11 CLK1 ZIC5 SLC6A1 TMEM132D GREM2 HS3ST3A1 LPAR5 INSYN2A VIT ELMO3 NALCN COCH DLX3 RARRES2 CFAP161 PPM1L TMEM63B EHMT1 CLYBL PRKD2 KAZN CTNNBIP1 CLDN15 LRRFIP1 CENATAC ITGBL1 STPG4 MLLT1 UNC119 DHH PNRC1 NR2F1 MAP4 SLIT1 AGAP3 SLC17A9 SNU13 IGSF9B RNF180 SCARB1 SSPN FTH1 PRKN ISOC2 GPR17 HELT GATD3 NPFFR1 BAHCC1 CEP192 FOXR1 ZMYND8 ITPKA H2AC25 SLC12A5 TBC1D1 ZNF689 ST3GAL4 COL5A1 DDX25 CMC2 STK11 FSCN2 TMEM167B CELF2 PELP1 XRCC1 KCNQ1 SEPTIN11 ILKAP TBC1D16 MVD LGMN PUS3 H3C6 WNT5B ZNF280D ARRB2 SPSB4 SORCS2 LTO1 PPP2R5E DRD4 CA13 FOXK1 MIB2 HOXC13 BAZ2B ANXA11 NEFL FBF1 DOK1 DNM2 MGAT5 DTX3 GAS2L1 CORO2B C2CD4B CD6 TRPA1 EFCAB12 IGSF6 TUSC1 CRMP1 NPHS2 RIPK4 RNASET2 MTURN SCX EPHA7 AKAP10 SKAP1 ABCG1 PWP2 MED13L ZNF578 ALPL CCDC175 SLC41A3 HECW1 TRAP1 FGFR2 ABHD11 INHBB PDE4B ZGPAT ARF4 FXN KCTD10 UTS2B IRX5 CAPN12 RELN GNMT GFRA1 BRINP2 PLCH1 PEX5L MRAP2 MACROD1 ATXN10 C2CD4A VRK3 UTP18 SSBP4 BHLHE22 KDM2B NME3 PCDH7 GREM1 RPS6KA2 RANBP17 FOXG1 NPBWR2 ITIH5 NPNT TMEM120B WIPI2 PRXL2A CACNA2D4 LINGO3 DYSF PTPRN2 MARK2 MPV17L2 ABCA2 HJV KCTD8 KDM4B FOXI2 BOP1 PROSER3 PAPPA NKAIN3 PAX2 SYNCRIP MGARP SH3PXD2A ACSF2 ZFP2 HK1 TCF15 TMEM161A METTL9 MMP14 RAB27B SOX5 SLC2A4RG TP73 MATR3 WRNIP1 ETV5 FGF11 RORC MAD1L1 ANKRD39 NFATC1 SPHK2 HEYL HADHB SNX31 TFAP2B EFCAB11 ZNF23 SSC5D CARD9 NKX2-4 ARL10 ERICH1 CMIP STK32C FXYD3 BHLHE40 ZNF416 CNTNAP3B RSPH9 ZBTB45 PDPK1 HS3ST2 IGF2BP3 TMEM229A LIMS2 GNG7 FHAD1 PURB MEF2B KHDRBS2 TNFRSF10B ALDOC TIPE3 ESRRG CFLAR LLGL2 ESYT3 UNCX TLL1 KANK3 GABRB3 TMEM191C ADAMTS3 LRRD1 JAM3 SLC25A22 KIAA0513 CBR1 ZNF783 HCN1 DOK6 SNX8 BAIAP2 USP44 HSPB6 SLC35E4 SLC25A25 PTGER4 TSPOAP1 MBTD1 ADGRD2 CCDC61 TMED10 SPNS2 SLC35F4 TACSTD2 TBC1D22A CFAP52 CD19 ENTPD6 MCOLN1 HSPA14 C5orf52 ARHGEF4 DAZAP1 SERPINB6 THNSL2 RIMS2 SEPTIN9 LRP8 GOLGA3 AMOTL1 MICAL2 SLC43A2 ZNF559-ZNF177 RNF225 DLX4 PKD1L1 MINK1 B4GALT5 SLC38A11 ITGA2B BICD2 TRIB2 GABRG3 TIMP2 NAALADL1 TLK1 TSKS LRPAP1 ZBED3 GJD4 HADHA HOOK1 ADARB1 MCC SHISA2 LARGE2 SRP68 EMC4 PLSCR4 BCL7A LSM7 SPTBN4 SWI5 HNRNPC RHOF CYP26C1 POU2AF3 THBD EBF3 UBE3C ATP10A CACNG8 SMOX GRK1 TANC1 ZNF793 TMEM63A TMEM191B GALNT17 APOC2 HTR6 LRRC20 MRPS34 SRRM4 TRIP6 NECAB1 EMILIN1 KCNK1 BCL2L12 ZC3H18 TBX6 EXD3 DRC1 TMIGD2 WDR55 FAM163A FBXL7 NHLH2 CDK5R2 PDIA3 GAD2 FKBP14 PTGER1 TIGD2 VWA2 PINLYP ZC3H3 FZD8 MCMDC2 RXRA GDA APC2 SIPA1L1 TMEM196 PEX16 ZNF662 MAP1LC3A PMM2 SEMA4C ARHGEF3 NFIC PRKAB2 PSME1 SAMTOR PDE4D SLCO4A1 ZNF497 SLC12A9 FIS1 TMEM240 NBPF10 ITGB8 ITPA GRB7 KIF6 GFRA2 ZACN RGS3 TCERG1L DEMA1 POU3F3 SYNGR2 PGAP4 RASGRP3 CKAP5 CHD7 SCIN FRAT2 HES2 ARHGEF10 ACOXL CRADD KCNIP2 ATP8B2 PPARGC1B EXOC3L2 RSPO2 ZNF667 CHST11 CYP51A1 UBAC2 LRRC27 PRKAR1B GCSAML DOCK9 ZBED4 ATP6V0D1 RYR2 H2AC16 CTTNBP2
Column: 42003_2023_4756_MOESM4_ESM.xlsx-AML2_RelvsTum_DMRs_anno-annot_symbol
Caption: 0.3 (>0.3, hyper-methylated; < 0.3, hypo-methylated) and a significance of p < 0.05 (supplementaryData **1**)  Supplemental Data 1

Genes (154): TEAD4 NRF1 KDM5A SIX5 SRF SREBF1 TBP GTF3C2 TBL1XR1 MAX RFX5 TCF7L2 HDAC1 TFAP2A GABPA POLR2A ATF2 GTF2B CREB1 MXI1 CEBPD PPARGC1A CHD1 BCLAF1 EP300 SMARCC2 MAFK NFATC1 PHF8 BCL3 STAT2 ESRRA EZH2 USF2 CTBP2 ZEB1 FOS KDM5B HDAC6 MYBL2 IKZF1 MEF2C ZBTB33 MTA3 BRCA1 NELFE THAP1 HNF4G FOXP2 STAT1 PAX5 ESR1 ARID3A TCF12 IRF4 HDAC2 EGR1 TRIM28 YY1 CBX3 IRF3 HNF4A RUNX3 SMARCA4 TAF7 FOXA2 JUN GATA1 ELK4 FOXM1 SMARCB1 BDP1 TFAP2C STAT5A FOXA1 SIRT6 ZBTB7A PRDM1 ZNF274 E2F1 NFYA CHD2 POU2F2 SPI1 NFE2 MYC IRF1 SETDB1 MAFF RBBP5 ZNF263 SAP30 SMARCC1 POU5F1 CEBPB UBTF ATF1 TCF3 NFYB CTCFL E2F6 SP2 GATA2 ETS1 ELF1 SP4 BRF1 NR2F2 GTF2F1 BACH1 NFIC FOSL2 GATA3 RCOR1 MBD4 SMC3 NANOG ZNF143 NR3C1 HSF1 POLR3A SIN3A JUND REST RXRA HMGN3 ZNF217 PML USF1 BCL11A JUNB WRNIP1 NR2C2 ATF3 PBX3 STAT3 MEF2A RAD21 E2F4 ZKSCAN1 BATF ELK1 TAL1 CTCF TAF1 FOSL1 BHLHE40 HDAC8 CCNT2 SP1 SUZ12 RELA MAZ EBF1
Column: 42003_2023_4756_MOESM4_ESM.xlsx-AML2_RelvsTum_DMRs_anno-TF
Caption: 0.3 (>0.3, hyper-methylated; < 0.3, hypo-methylated) and a significance of p < 0.05 (supplementaryData **1**)  Supplemental Data 1

Paper: PMC10082806
